Paper: PMC4117974
Gene lists read by software from the paper's tables and supplementary files (Rummagene). Names were converted to human gene symbols, whatever the organism studied; row order is not kept.

Column: 12864_2014_6305_MOESM1_ESM.xls-Sheet1-Unnamed_4
Caption: species, the multiplicity ratio for an ancestral gene in the above species should be 4:2:**1**  Additional file 1: Extensins identified in four modern rosids. (XLS 38 KB)
Genes (11): PLAC8, C7, C2, C9, C6, C12orf57, C3, C4A, C5, SUPT20H, BBS9
